Paper: PMC9221829
Source: Rummagene, which extracts columns of genes from supplementary tables. Genes are given as human symbols even where the study used another organism, and not in the table's order.

Column: diagnostics-12-01410.nxml--Variables
Caption: the Benjamini–Hochberg method [58]. Fifteen (15) differentially expressed RNAs were identified by this approach (**Table 4**)  Differentially expressed RNAs and biographical variables used in machine learningMARASGRP4hsa-mir-26bUBASH3AICOSLGENSG00000201980GA.wCOL6A1NCAM2NEK9PRDM15ENSG00000207147 F2TMPRSS2-ERG fusion geneENSG00000199856 F1DOP1BSORBS2hsa-let-7d F1FAM20ACHODLhsa-mir-450bC21orf33DSCAMCXADRENSG00000199282ERGhsa-mir-569 F1ENSG00000212363PKNOX1hsa-mir-216bhsa-mir-376a-2/1 F2ADAMTS5Weighthsa-mir-581 F1SLC19A1PFKLHBII-276 F2ENSG00000199633 F2ENSG00000202231ATP5OABCC1hsa-mir-548ICYYR1hsa-mir-98GARThsa-mir-523HeightABCG1
Genes (24): ATP5PO, DOP1B, GART, NEK9, NCAM2, SORBS2, ERG, ABCC1, RASGRP4, PFKL, GATD3, FAM20A, CYYR1, CXADR, ABCG1, CHODL, PRDM15, SLC19A1, ICOSLG, ADAMTS5, UBASH3A, PKNOX1, DSCAM, COL6A1

Column: diagnostics-12-01410.nxml--GBM
Genes (9): GART, FAM20A, NCAM2, RASGRP4, ICOSLG, ATP5PO, DOP1B, UBASH3A, COL6A1
